Paper: PMC12136906
Gene lists read by software from the paper's tables and supplementary files (Rummagene). Names were converted to human gene symbols, whatever the organism studied; row order is not kept.

Column: main.nxml-Table_3-Gene
Genes (8): CCL2 FIS1 FOXO1 HSPA5 IL6 MFN1 MFN2 OPA1
